Paper: PMC6475556
Gene lists read by software from the paper's tables and supplementary files (Rummagene). Names were converted to human gene symbols, whatever the organism studied; row order is not kept.

Column: ECAM2019-1806021.nxml--Gene
Genes (5): HMOX1 IL6 NQO1 SOD1 TLR4
